Paper: PMC7136967
Gene lists read by software from the paper's tables and supplementary files (Rummagene). Names were converted to human gene symbols, whatever the organism studied; row order is not kept.

Column: EMMM-12-e10895-s002.xlsx-工作表1-EV_Table_1_Differentially_expressed_genes_ML-2_cells_FST344_vs_GFP
Caption: FST, changes in gene expression profiles upon FST344 expression in ML‐2 cells were examined (**Table EV1**)  Table EV1  Click here for additional data file
Genes (45): EIF4E3, PRLR, PRG2, FSCN1, CHPF, MATK, RET, FST, NBEA, BASP1, CCL5, THBS1, SLC43A2, HENMT1, ZNF20, ZNF660, ORM1, TIAM1, PLD4, H4C15, APP, NYNRIN, EPAS1, IGSF10, H2AC19, CNR2, SLC7A11, PPIC, LY6G5B, HS6ST1, SGMS2, CRAT, IL2RA, CSPG4, SMIM11, SEMA3C, EPB41L3, SYNPO2, RGPD6, NT5C3B, DZANK1, GJA1, BRCC3, PRDX2, APBB2

Column: EMMM-12-e10895-s002.xlsx-工作表1-Unnamed_2
Caption: FST, changes in gene expression profiles upon FST344 expression in ML‐2 cells were examined (**Table EV1**)  Table EV1  Click here for additional data file
Genes (50): GPC1, DUSP9, TCF7, VWDE, FRMD4B, KIRREL2, HOXB6, DDAH1, PPDPF, ADAMTS5, CD36, VCAN, NPIPB6, MYBPC3, VASH2, CYFIP2, PRKACB, H2AC18, ANO9, RNF144A, GPRIN3, SCRN1, RAI14, CEP170B, C12orf75, CEP85L, GPNMB, PCDHGA4, SPINT2, MAFB, MBOAT2, KLF12, SPATA6, MYH10, SYT3, CIBAR1, SEMA4F, RGPD5, ATP6V0E2, TCEAL4, NAV1, GAB1, GLB1L2, MPEG1, CD59, PRR5, ZNF704, MPP2, DSG2, ZNF709

Column: EMMM-12-e10895-s004.xlsx-工作表1-EV_Table_3_Upregulated_proteins_in_proteomics_analysis_of_ML-2_cells_FST344_vs_GFP
Caption: neurological expressed 1 (HN1), and Poly(C)‐binding protein 2 (PCBP2) (Appendix Fig S6A and B; **Table EV3**)  Table EV3  Click here for additional data file
Genes (33): BTF3, NOLC1, RBM39, SLC39A11, JPT1, SLC43A3, NUDCD3, DDX24, DDB2, MCTS1, CD44, FANCI, C1QBP, HNRNPH2, TMEM43, ACY1, WDR12, RAB1B, CTSG, VAMP3, RCC2, PCBP2, ARPC3, PNP, VPS26A, BTF3L4, IAH1, BASP1, NNT, ARHGAP1, TAF15, PSMC4, FAM241A
